Paper: PMC5042406 (part 5 of 5)
Source: Rummagene, which extracts columns of genes from supplementary tables. Genes are given as human symbols even where the study used another organism, and not in the table's order.

Column: pone.0163318.s001.xlsx-Day_4_BPA_DEGs_Complete_List-Differentially_expressed_genes_on_day_4_following_treatment_with_BPA_False_Discovery_Rate_FDR_0_05_-1_5_Fold-Change_1_5; pone.0163318.s001.xlsx-Day_4_BPA_DEGs_Complete_List-Unnamed_1
Genes (85): ABI3BP, ACSF2, ADCY1, ADIRF, ADRA2B, AKAP19, ALG10, ALPK3, APLN, APOE, ARG2, ARL4C, ARRB1, BBC3, BHMT2, C2orf72, CASP1, CCDC88A, CCN5, CD36, CIDEC, CLGN, CLMN, CNIH3, CNTFR, COL14A1, CPA4, CTSK, CYP4V2, DMKN, DTX1, ENTREP2, FABP4, FADS1, FAM234B, FBXO48, FERMT1, FKBPL, G0S2, GFOD1, GPNMB, HACE1, HOXA3, IL16, IL7R, INSYN2B, KCNK15, KIF21A, KLB, LGALS12, MAFB, MFAP2, NDRG2, NDUFAF4, NMB, NTRK2, P4HA3, PCBD2, PCDHGB3, PGAP4, PLXDC1, PPP2R1B, PRUNE2, PRXL2A, RAB7B, REPS2, SBSN, SCD, SH2D3C, SLC19A3, SLC29A2, SLC2A4, SLC6A15, SLC7A8, SPON2, SRGAP3, ST6GAL1, TENM4, TMEM170B, ZNF230, ZNF433, ZNF460, ZNF805, ZNF852, ZSCAN5A

Column: pone.0163318.s001.xlsx-Day_4_BPA_DEGs_Complete_List-Unnamed_6
Genes (70): AARD, ACTC1, ATP1B1, AXIN2, BMP4, BMP6, C11orf96, C1orf115, C9orf72, CA3, CA8, CBLN3, CCL11, CCL2, CH25H, CMPK2, COL8A1, CPT1A, CSGALNACT1, CXCL6, DGKE, DPT, EFHD1, EPB41L4A, FAM167A, FGD4, FGF9, FGL2, GALNT15, HEYL, HSPB7, HTRA3, IGF1, IGF2, IGSF3, IRAG1, ISG20, KCNJ8, KCNK3, KCNS2, LBH, LIF, LIPM, MAB21L1, MAMDC2, MKX, MMP11, MT1F, MYBL2, MYH11, NDC80, NPTX1, NPY1R, NR4A1, NR4A3, OSR2, PDK4, PINLYP, PRELP, PRL, RCAN1, RGMA, RGS16, SGCD, TK1, TLL1, TNFRSF19, UCP2, VTN, ZBTB16

Column: pone.0163318.s001.xlsx-Day_4_BPA_DEGs_Complete_List-Unnamed_7
Genes (71): AARD, ACTC1, ATP1B1, AXIN2, BMP4, BMP6, C11orf96, C1orf115, C9orf72, CA3, CA8, CBLN3, CCL11, CCL2, CH25H, CMPK2, COL8A1, CPT1A, CSGALNACT1, CXCL6, DGKE, DPT, EFHD1, EPB41L4A, FAM167A, FGD4, FGF9, FGL2, GALNT15, HEYL, HSPB7, HTRA3, IGF1, IGF2, IGSF3, IRAG1, ISG20, KCNJ8, KCNK3, KCNS2, LBH, LIF, LIPM, MAB21L1, MAMDC2, MKX, MMP11, MT1F, MYBL2, MYH11, NDC80, NPTX1, NPY1R, NR4A1, NR4A3, OSR2, PDE10A, PDK4, PINLYP, PRELP, PRL, RCAN1, RGMA, RGS16, SGCD, TK1, TLL1, TNFRSF19, UCP2, VTN, ZBTB16

Column: pone.0163318.s002.xlsx-Day_2_BPS_DEGs_Complete_List-Differentially_expressed_genes_on_day_2_following_treatment_with_BPS_False_Discovery_Rate_FDR_0_05_-1_5_Fold-Change_1_5
Caption: Differentially expressed genes on day 2 and day 4 following treatment with BPS.Data is sorted based on Fold Change (FC). False Discovery Rate (FDR)<0.05, -1.5 < Fold-Change >1.5.(XLSX)  Click here for additional data file
Genes (89): ABCD2, ACACB, ACAT2, ACSL5, AKAP19, ALKBH8, ANKEF1, APCDD1, AQP3, AQP7, ASPA, AURKA, BIRC5, BMP2, CCDC180, CCNB1, CD36, CDC20, CDC45, CENPF, CIDEC, CRYAB, CYP26B1, CYTL1, DHCR7, EFNA5, FABP3, FABP4, FABP5, FAM151B, FGF1, FLVCR2, G0S2, GPD1, HACD2, HCAR1, HSD11B1, IFIH1, INSYN2A, LBP, LGALS12, LIPE, LPCAT3, LPIN1, LPL, LSM11, MRAP, MTARC2, NDRG2, OAS1, PDE1B, PDK4, PECR, PIK3R3, PLEKHA2, PLIN1, PLIN4, PLPP4, PLXNC1, PPP2R1B, PRUNE2, PTGER3, PTTG1, RARB, RIMKLB, RSPO3, SCD, SDHAF4, SFR1, SGO2, SLC19A3, SLC37A2, SLC43A2, SPOCD1, STARD8, STXBP3, TM7SF2, TMEM35A, TPX2, TRIP13, TSPAN15, UBE2C, UCHL3, UCP2, ULK4, VWF, WNT2B, ZNF501, ZWILCH

Column: pone.0163318.s002.xlsx-Day_2_BPS_DEGs_Complete_List-Unnamed_1
Genes (91): ABCD2, ACACB, ACAT2, ACSL5, AKAP19, ALKBH8, ANKEF1, APCDD1, AQP3, AQP7, ASPA, AURKA, BIRC5, BMP2, CCDC180, CCNB1, CD36, CDC20, CDC45, CENPF, CIDEC, CRYAB, CYP26B1, CYTL1, DHCR7, EFNA5, FABP3, FABP4, FABP5, FAM151B, FGF1, FLVCR2, G0S2, GPD1, HACD2, HCAR1, HSD11B1, IFIH1, INSYN2A, LBP, LGALS12, LIPE, LPCAT3, LPIN1, LPL, LSM11, MRAP, MTARC2, NDRG2, OAS1, PDE1B, PDK4, PECR, PGGT1B, PIK3R3, PLEKHA2, PLIN1, PLIN4, PLPP4, PLXNC1, PPP2R1B, PRUNE2, PTGER3, PTTG1, RARB, RIMKLB, RSPO3, SCD, SDHAF4, SFR1, SGO2, SLC19A3, SLC37A2, SLC43A2, SPOCD1, STARD8, STXBP3, TM7SF2, TMEM35A, TPX2, TRIP13, TSPAN15, UBE2C, UCHL3, UCP2, ULK4, VWF, WNT2B, ZNF117, ZNF501, ZWILCH

Column: pone.0163318.s002.xlsx-Day_2_BPS_DEGs_Complete_List-Unnamed_6
Genes (71): ADSS1, ARK2C, ATG9B, BPIFB4, CA9, CAVIN2, CCL28, CCN4, CFI, CIART, CLMB, COL7A1, COXFA4L2, CXCL6, DCHS1, DHRS13, DPT, DPYSL4, ENO2, FAIM2, FRMPD4, GDPD3, GJD3, GLI1, GPR146, HMBOX1, IGFBP3, INHBE, JAM2, KCNC3, LEP, LIF, LIN37, LOC102724560, MANEAL, MNMIP1, MUC1, NDRG1, NRG1, PDE2A, PDE4C, PFKFB4, PILRB, PPFIA4, PRDM1, PRSS27, PRSS53, PTPRH, SERPINE1, SLC16A3, SLC22A15, SLC2A1, SLC2A5, SLC9B1, SPAG4, SSTR1, STC1, SYBU, TBX1, TCAF2, TECTA, TFR2, TG, TNNT3, U2AF1L4, UNC13D, VEGFA, WNT11, YPEL1, ZNF395, ZNF853

Column: pone.0163318.s002.xlsx-Day_2_BPS_DEGs_Complete_List-Unnamed_7
Genes (71): ADSS1, ARK2C, ATG9B, BPIFB4, CA9, CAVIN2, CBS, CCL28, CCN4, CFI, CIART, CLMB, COL7A1, COXFA4L2, CXCL6, DCHS1, DHRS13, DPT, DPYSL4, ENO2, FAIM2, FRMPD4, GDPD3, GJD3, GLI1, GPR146, HMBOX1, IGFBP3, INHBE, JAM2, KCNC3, LEP, LIF, LIN37, MANEAL, MNMIP1, MUC1, NDRG1, NRG1, PDE2A, PDE4C, PFKFB4, PILRB, PPFIA4, PRDM1, PRSS27, PRSS53, PTPRH, SERPINE1, SLC16A3, SLC22A15, SLC2A1, SLC2A5, SLC9B1, SPAG4, SSTR1, STC1, SYBU, TBX1, TCAF2, TECTA, TFR2, TG, TNNT3, U2AF1L4, UNC13D, VEGFA, WNT11, YPEL1, ZNF395, ZNF853

Column: pone.0163318.s002.xlsx-Day_4_BPS_DEGs_Complete_List-Differentially_expressed_genes_on_day_4_following_treatment_with_BPS_False_Discovery_Rate_FDR_0_05_-1_5_Fold-Change_1_5; pone.0163318.s002.xlsx-Day_4_BPS_DEGs_Complete_List-Unnamed_1
Genes (47): ACACB, ACSF2, ACSM5, ADCY1, ADIPOQ, ADIRF, AGT, ALDH1L1, ANXA3, APOE, CIDEC, CLMN, DLGAP5, DTX1, FABP4, FHDC1, GLRB, GPD1, HCAR1, IHO1, ITGA7, KCNIP2, KLB, LGALS12, LIPE, MAFB, MESP2, MLXIPL, NDUFAF4, NUDT8, PCDHGB3, PCK1, PLCXD1, PLIN1, PRKAR2B, PRXL2A, SCD, SEMA3G, SLC29A2, SRGAP3, TCAF2, THRSP, TLL1, TMEM132C, TMEM170B, TMEM176B, TSHR
